Gene lists read by software from the paper's tables and supplementary files (Rummagene). Names were converted to human gene symbols, whatever the organism studied; row order is not kept.

Genes (18): BCL2 CCR7 CD55 CXCR3 CXCR4 CXCR5 FAS HAVCR2 HNF1A IL2RB IL7R KLF2 KLRG1 SELL SLAMF6 TBX21 TIGIT TOX
Column: v1.xml-Table_1-Marker

Paper: PMC13522803
